Paper: PMC7162552 (part 4 of 4)
Gene lists read by software from the paper's tables and supplementary files (Rummagene). Names were converted to human gene symbols, whatever the organism studied; row order is not kept.

Column: pcbi.1007800.s007.txt--ENRICHR
Genes (170): FOXP2, MYOD1, TRIM28, ZNF143, NFYA, BHLHE40, CEBPB, JUN, MAZ, SIX5, NRF1, GATA2, ZZZ3, SPI1, NFATC1, STAT3, CCNT2, ESR1, RFX5, ZBTB7A, RXRA, RUNX3, TEAD4, KDM1A, CUX1, RBBP5, GATA1, ZBTB33, USF2, FOXA2, JUND, EP300, SUZ12, NFIC, RAD21, EGR1, CBX8, HDAC2, SIN3A, ATF2, MYOG, TFAP2A, POU2F2, SP4, ELF1, E2F1, CTBP2, NSD2, CHD7, MTA3, POLR3A, NELFE, SMARCB1, BRCA1, EBF1, RELA, USF1, NCOR1, IKZF1, HCFC1, SETDB1, ATF3, STAT5A, CHD4, E2F6, SMARCC1, CEBPD, RCOR1, TAF7, TAL1, ZNF263, FOSL2, CTCF, CBX2, POLR2A, KAT2A, MAFF, NR2C2, GABPA, CREB1, CEBPZ, BCL3, ELK4, CHD2, IRF1, SMC3, KAT2B, MYB, FOSL1, BATF, KDM5B, IRF3, ZNF274, EZH2, ARID3A, HDAC6, GTF3C2, PML, NFYB, TBL1XR1, MAFK, GTF2B, WRNIP1, HNF4G, FOS, ZKSCAN1, SREBF1, SMARCC2, KDM4A, PAX5, MXI1, GATA3, YY1, THAP1, ZNF384, MYBL2, MEF2A, FOXM1, E2F4, PHF8, STAT1, NANOG, MYC, SIRT6, RNF2, ELK1, HSF1, SREBF2, PBX3, BCL11A, TCF7L2, SP1, HDAC1, IRF4, ZMIZ1, FOXA1, SRF, ESRRA, MBD4, NR2F2, ZNF217, REST, TAF1, NR3C1, BCLAF1, MAX, ETS1, ZC3H11A, GTF2F1, ZEB1, SAP30, SP2, TBP, TFAP2C, CHD1, UBTF, ATF1, PRDM1, TCF12, SUPT20H, CTCFL, FLI1, HMGN3, TCF3, NFE2, CBX3, KDM5A, HNF4A, CREBBP, BACH1

Column: pcbi.1007800.s008.txt--CTCF_interactors
Caption: REST in MCF7(shCon_vs_shREST) (S5 Table), ESR1 in TCGA(Lum_vs_Basal) (S5 Table), and CTCF in Brain(WT_vs_CTCFko) (**S7 Table**)  CTCF interactors and rank-ordered algorithm outputs for Brain(WT_vs_CTCFko).The first column contains proteins associated with CTCF extracted from the STRING database with a Combined Score>300. Subsequent columns contain ordered lists of Factors predicted to target the input list by the varous algorithms and associated libraries.(TXT)  Click here for additional data file
Genes (201): RNF2, HMGA2, TCF12, NCOR1, RELA, POU5F1, ZBTB33, HOXB1, CTCF, VDR, ESRRB, TCF7L2, TBX3, MAF, RBBP5, SUZ12, DUX4, MYCN, HOXA10, RARA, SATB1, NCOA3, LMO2, DMRT2, YBX1, GATA4, SIX5, CHD7, JUN, ASH2L, KDM6B, CTNNB1, MNT, HNF4A, NIPBL, TOP1, DNMT1, POU5F1B, SETDB1, REST, PRDM2, DDX5, NFYA, CBX1, MXI1, GABPA, DNMT3B, ARID5B, CEBPA, EZH2, KDM1A, HDAC8, RAD21, CREBBP, ZFHX3, SMAD3, MYOD1, SIN3A, YY1, GATA1, BPTF, KAT2A, KDM6A, TAL1, SMARCC1, MECP2, POLR2H, ZBED1, SMARCA5, MYC, NCOR2, CXXC1, KAT2B, GTF2B, CHD8, GTF2I, EHMT2, GTF3C2, NFYB, HNRNPK, HDAC1, POLR2B, HOXC9, RAG1, NANOG, KDM5B, TRIM28, SPI1, HDAC2, POLR2G, CEBPB, SIN3B, CBX3, CHD1, RXRA, CREB1, TBX5, BAZ2B, HCFC1, LDB1, STAT1, TFAP2A, ATRX, KMT2B, SMAD5, RUNX2, KDM5A, TAF7, PAX6, ELK4, DAXX, TEAD4, E2F4, LIN28A, SMARCC2, STAT3, SMAD1, ATF3, FOS, JARID2, HOXA4, USF1, STAG1, SUPT5H, BRD2, NOTCH1, FOXD3, RUNX3, HOXD9, IRF4, HHEX, FOXH1, TBP, AGO1, HOXA9, POLR2A, TAF3, TFAP2C, E2F6, TET3, RCOR1, TFCP2L1, SMARCB1, TBL1XR1, GATA2, TAF1, MAFB, AGO2, BRCA1, GATA3, ESR1, RBPJ, ETS1, SMC1A, TCF3, HOXA3, MYBL2, FOXA2, THRB, SMARCA4, KMT2A, CDK9, EBF1, EED, BATF, AR, BRD3, PBX1, JAZF1, SMC3, BRD4, CIITA, SMAD4, ELF3, CENPB, STAT2, TET2, ONECUT1, POU2F2, TP53, XPA, CHD4, MYB, PAX5, RARB, NR3C1, NFE2, NCOA6, RFX5, UBTF, PKNOX1, MAFK, TRIM24, USF2, ARID1A, JUND, TET1, SOX2, EP300, KDM2A, FOXA1

Column: pcbi.1007800.s008.txt--MAGIC
Genes (198): CREB3L1, RCOR1, MYB, SMARCA5, CTBP1, BATF, IKZF2, ARID3A, ZSCAN29, TBP, ZEB1, E2F1, EBF1, ETV6, EZH2, AGO2, CHAMP1, SRSF9, POLR2A, ZMYM3, BCLAF1, CHD2, RAD21, STAT2, CCNT2, FOXM1, USF1, CTCF, IRF3, FOXA1, YY1, RNF2, SIN3B, HDAC2, NR2F1, SMC3, RBBP5, ZNF217, ZC3H11A, GTF2F1, ZHX1, CBX8, ZFP36, TBL1XR1, MTA2, RXRA, HDAC1, MIER1, SUZ12, BCL3, KLF16, TARDBP, GATA3, GATAD2B, ELF1, KDM1A, NFATC1, RBM39, CTBP2, HDGF, ZBED1, RFX1, REST, ETS1, NONO, DPF2, RELA, PAX5, CUX1, RFX5, ZNF263, NANOG, SPI1, STAT5A, SMAD1, TRIM22, FOXP1, PCBP1, KAT2B, HDAC6, CREM, ZNF444, HNRNPH1, CHD1, TAF7, ZBTB33, MCM2, CBX1, MTA1, RBFOX2, ZBTB7A, FUS, CHD4, USF2, HNRNPL, TRIM28, CBX3, EP300, PKNOX1, RBM34, CHD7, SRF, ZNF143, KAT8, ATF2, ZNF830, GABPA, MXI1, NEUROD1, HNF4A, SP2, EED, ESRRA, KDM5B, FOXP2, ESR1, MAFK, SUPT5H, CBFB, UBTF, CBX5, SKI, NR2F2, NFIB, MTA3, SP1, ARNT, TCF12, STAT1, RUNX3, FIP1L1, PHF8, L3MBTL2, PTBP1, NFE2L2, IRF4, POU2F2, SAFB, TBX21, RBM22, CBX2, ZNF622, JUND, GATA2, PRDM1, ZFX, MEF2C, EGR1, ZNF687, CTCFL, MYC, SMARCA4, ZNF592, NKRF, ZEB2, XRCC5, SAP30, LARP7, HNRNPUL1, RBM25, FOS, MAZ, SIN3A, FOSL1, TAF1, SIX4, TRIM25, NCOA3, POU5F1, ZNF274, ZNF24, CLOCK, BCL11A, RB1, PBX3, BHLHE40, DDX20, BACH1, FOSL2, NRF1, ZNF574, ATF7, ASH2L, E2F4, STAT3, IRF5, ATM, TEAD4, TCF3, MAX, SKIL, MEF2A, SNIP1, IKZF1, CEBPB, WRNIP1, ELF4, SFPQ

Column: pcbi.1007800.s012.txt--Factor
Caption: that gene lists derived from control and experimental whole brain extract are handled appropriately (**S11 Table**)  MAGIC Summary output for Brain(WT_vs_CTCFko).The analysis statistics for the best scoring example of each Factor in the MAGIC matrix for Brain(WT_vs_CTCFko) are provided in the summary file.(TXT)  Click here for additional data file
Genes (199): CBX1, HNRNPUL1, NRF1, ZNF143, JUND, SKI, MYC, TBX21, RBM39, FOXP2, RFX1, CREM, RNF2, ATF7, SAP30, ARNT, CUX1, ZHX1, SUPT5H, TAF7, PTBP1, SKIL, CBX8, FOSL2, HNF4A, E2F1, ZEB2, BHLHE40, MYB, SAFB, TRIM28, EGR1, TRIM22, HNRNPH1, SMAD1, POU5F1, ZFP36, NFE2L2, DDX20, TBL1XR1, ZBTB7A, CBX3, BCLAF1, ZNF830, RBBP5, MCM2, SMC3, SMARCA4, SIN3A, SPI1, GATA3, ATF2, GABPA, NR2F1, FOXA1, NANOG, KAT2B, TCF12, EP300, ZEB1, REST, CTCF, IRF5, POLR2A, CHD7, CHD1, IKZF2, ZBTB33, IRF4, HDGF, XRCC5, MTA3, SRF, SFPQ, RBM22, PHF8, FOS, WRNIP1, LARP7, FIP1L1, SP1, CREB3L1, DPF2, ZNF444, STAT2, SRSF9, HNF1A, RFX5, NCOA3, ZSCAN29, EZH2, ZNF263, RBM25, NFATC1, CHAMP1, CHD4, SP2, HNRNPL, RCOR1, PCBP1, CTBP1, ZNF217, SNIP1, AGO2, KLF16, KAT8, CTBP2, EBF1, GTF2F1, CLOCK, EED, HDAC6, IKZF1, CBFB, MTA2, ZMYM3, CEBPB, KDM5B, BACH1, ZNF274, CTCFL, RAD21, ESRRA, SUZ12, ESR1, HDAC2, STAT1, TRIM25, TAF1, NR2F2, ZC3H11A, YY1, TEAD4, STAT3, USF2, MIER1, FUS, ETS1, NONO, ARID3A, RB1, BCL3, SIX4, SMARCA5, FOXP1, ZBED1, MAZ, RXRA, ATM, TBP, SIN3B, NEUROD1, ASH2L, RBM34, MAX, ZNF574, IRF3, MXI1, CBX2, TCF3, NFIB, PRDM1, USF1, GATA2, PKNOX1, CCNT2, KDM1A, MEF2C, CBX5, ZNF687, ZNF24, ELF4, GATAD2B, BCL11A, RBFOX2, L3MBTL2, FOXM1, RELA, FOSL1, CHD2, HDAC1, ZNF592, POU2F2, ETV6, NKRF, PBX3, ZFX, PAX5, MTA1, MAFK, E2F4, ELF1, STAT5A, UBTF, RUNX3, BATF, MEF2A, ZNF622, TARDBP
